Paper: PMC11711061
Gene lists read by software from the paper's tables and supplementary files (Rummagene). Names were converted to human gene symbols, whatever the organism studied; row order is not kept.

Column: CAS-116-152-s007.docx-0-Target_genes
Genes (10): ACTB ATF4 EIF2AK1 EIF2AK2 EIF2AK3 EIF2AK4 GAPDH GSS KEAP1 SOD2
